Paper: PMC11308253
Gene lists read by software from the paper's tables and supplementary files (Rummagene). Names were converted to human gene symbols, whatever the organism studied; row order is not kept.

Column: 13072_2024_546_MOESM3_ESM.xlsx-Hypermethylated_CpGs-UCSC_RefGene_Name
Genes (6): ELOVL2, LHFPL4, NHLRC1, PPM1E, ZIC1, ZNF549

Column: 13072_2024_546_MOESM10_ESM.txt--Gene_name
Genes (5): CDKN2A, DDB1, HENMT1, PON2, VWCE
